Paper: PMC7443015
Gene lists read by software from the paper's tables and supplementary files (Rummagene). Names were converted to human gene symbols, whatever the organism studied; row order is not kept.

Column: JIR2020-8085615.nxml--Antibody
Caption: zero [24]. Detection limits for the Luminex-based assay and ELISA assay were listed in **Table 2**  Detection limits for cytokine measurementIL-4IL-5IL-13IL-17AIFN-γECPEPX
Genes (13): CCR3 CD101 CD274 CD34 CD38 CD4 CD44 CD69 IL17A IL4 IL5 IL5RA PTPRC

Column: JIR2020-8085615.nxml--Target
Caption: zero [24]. Detection limits for the Luminex-based assay and ELISA assay were listed in **Table 2**  Detection limits for cytokine measurementIL-4IL-5IL-13IL-17AIFN-γECPEPX
Genes (6): EPX IL13 IL17A IL4 IL5 RNASE3
